Paper: PMC7814006
Gene lists read by software from the paper's tables and supplementary files (Rummagene). Names were converted to human gene symbols, whatever the organism studied; row order is not kept.

Column: 41598_2021_Article_81556.nxml--Locus
Caption: To reconfirm the magnitude of age association for the CpGs in ELOVL2, TRIM59, KLF**1**  Univariable regression analysis and chromosomal coordinates of 29 CpGs at four DNA methylation loci using 196 training data. Map coordinates refer to the genomic positions in human reference genome 38 (GRCh38)ELOVL2C2C3C4C5C6C7KLF14TRIM59C8FHL2C9C10
Genes (12): C12orf57, C2, C3, C4A, C5, C6, C7, C9, ELOVL2, FHL2, KLF14, TRIM59

Column: 41598_2021_81556_MOESM1_ESM.docx-3-CpG
Caption: treatment and pyrosequencing. Previously published PCR primers and sequencing primers17 were employed (Supplementary Table **S1**)  Supplementary Information
Genes (8): C12orf57, C2, C3, C4A, C5, C6, C7, C9
